Gene lists read by software from the paper's tables and supplementary files (Rummagene). Names were converted to human gene symbols, whatever the organism studied; row order is not kept.

Genes (513): EEF1A2, LPCAT4, SP1, APPL2, AP1S3, CHST13, KIAA0930, TTC13, HDAC7, STK32B, MOB1B, CASKIN1, SESN1, EPB41L4B, PIGX, DAP, SYNGR3, SP3, EID2, LRRC75A, DENND5A, PHIP, TERT, ADGRB1, COL5A1, PDE9A, SYCE1L, TMEM145, GYPC, SLC25A1, OTUD7A, SYS1, RIOK2, COQ7, VEZF1, C1QL4, EPHA8, HSD11B2, MXRA8, HDAC5, IFNGR2, ABCA13, TMCC3, PPP4R1, STRN4, OSGIN2, SIM2, CDH4, IRF2BP2, FMNL1, CAPZA2, ABCA4, MTMR1, GATD1, POLE, UVRAG, AFG1L, TCOF1, CNTNAP3, SCUBE1, PLPP2, GFRA4, BRWD3, TNFRSF21, RABEP2, MAP7, PARP11, SBNO2, CBX2, FSD1L, SRM, DDX5, KLHL3, CSNK2A2, MCU, DNAJC7, CLN6, HSF1, ADAMTS2, CPSF1, SARS2, LAMA5, UBR5, GMPR, COBLL1, ECE1, KCTD7, HNRNPA3, RANBP1, KLRC3, CERS1, EDA, ANKRD44, TNNT1, TM6SF2, KCNC3, PRRT4, FBRSL1, MAST3, PAIP1, HDAC11, MAP3K1, TYW1, IMPG1, DGAT1, CXXC4, ILKAP, ABTB3, CABLES2, PPP3CB, NPAS1, GRTP1, EVC, ZFAT, GRIN3B, MGAT4B, SUV39H2, TOMM22, ZNF579, DBX2, ATMIN, APBA2, COL18A1, GNB1L, XPO7, RCCD1, SMS, DYRK1B, L3MBTL1, ARID5A, SCN1B, GPSM1, VMA12, WNT10A, TPM1, ELOVL2, BOP1, RPL14, ALPK3, FAM181B, BTRC, FKBP1B, KRT77, LGR4, TMPRSS9, NFIC, DMTN, TTC28, FGF8, PLPPR3, EHMT2, SLC35A1, PRXL2C, BRSK2, EXOC3L4, GRK3, THEM4, THAP3, AGO4, TPRN, PCK2, SFXN5, MAPK11, PSME2, BACC1, LRRFIP1, HSBP1L1, GPM6A, ADCY2, TMEM278, ECI1, SIRT7, ADAT1, ZNF398, IFT81, ARHGEF25, CUX1, ZNF746, VAMP2, CMPK1, SS18L1, TRABD2B, PGM5, NICOL1, PADI1, MEX3D, PLEKHA5, MLLT6, MAZ, CTSF, UBTD1, SMURF2, RANBP9, RTN4R, PDXDC1, RPAP2, C1orf210, MMEL1, IL20RA, CAPN13, ASPNAT, WNT9B, RASGRP1, SGSM2, FSTL3, HES6, ACSS2, NUP43, SIK3, SLC25A39, REEP2, BOLA3, NACAD, DOCK2, CDK2AP1, LTBP3, WNT6, MTA1, CCDC25, OLIG1, MTURN, ADCY5, RAP1GAP, SMURF1, AFAP1L1, PAPLN, GPC1, GORASP2, CDYL, GPR176, SORCS2, SLC12A2, TDRD3, ASAH1, ACSL3, SSBP4, HDAC8, KIF21A, ANTKMT, ERCC2, SPTSSA, PLEKHO1, PFKL, BNIP2, EPHB3, MS4A12, STX2, SYDE1, TRAP1, NKAIN4, SOWAHA, PTMS, CIAO1, BMAL2, ADAM11, MROH6, LIMS2, PRKAG1, BRD8, BICRA, RGS10, RBBP7, ALYREF, BATF3, TMEM37, PCSK1N, RHOF, ATP6V0C, KIAA1614, EME2, GIT2, CASZ1, GK5, MAP4K4, CPS1, TSR3, MARK2, GET4, KREMEN2, NUMBL, PLAAT5, BAZ1B, RCC2, GRAMD2A, TEX22, RABEP1, PTP4A1, RAB21, CA4, NKX6-2, C8orf58, LRP4, CYP2W1, ZNF385A, BRWD1, HES4, COPS4, DZIP1, VPS33B, SSH1, LETM1, MAP3K3, TLCD3A, PPP1R7, SIN3B, CD99L2, GNPTG, C7orf25, LMO1, SLC44A2, VPS13A, WNT4, KDM6B, ZXDC, SLC2A8, CAMK2B, CXADR, SGCB, TRPM8, CRB3, HOMER3, PDLIM2, DIPK1A, SLC2A4RG, CAST, MORF4L1, BARX1, BHMT2, MESP1, RNF169, CACNA1H, SOX12, HAGH, ACOT7, CDC14B, EXOC5, NIT2, DSTN, PTPRS, CARM1, TDRD9, MFSD2B, TMEM80, SORBS3, GRIN2C, KCTD9, PXMP2, PTGR3, CCDC88C, RAB40B, FANCA, SELENOS, DSG2, C12orf75, SLC9A3, PDHA1, ATP8A2, KMT2C, EML1, MACO1, C8orf82, TIMP2, PIAS4, PRRT1, MIER3, DOT1L, SMG1, ZNF783, STK39, INPP5F, FASTKD2, CAMSAP3, CHD5, XYLB, TPRG1L, ADGRA3, REEP1, MAP2K4, CACNA2D2, RAD23A, ANKRD13B, PSENEN, CD79A, ARHGAP45, THOC3, PKN3, PDF, SOWAHC, RGS11, PRDM8, CETN2, SCAI, OGFRL1, STIP1, ASB13, TPRX1, CIC, ABHD5, FPGS, FAM110D, KPNA3, SP4, CDT1, MATCAP1, FAF1, ZSWIM2, NR4A3, PIK3R2, ATP6V1E1, CMTM7, IRX2, DIAPH2, SDK2, GSN, PNPLA2, PARVB, CD8B, PAX9, NT5C3B, PDE10A, CUX2, NDUFA10, HOMEZ, NKX3-1, COL26A1, PGS1, DAZ3, AK6, FGFR3, AVEN, PCYOX1L, EIF4G1, GGCX, ZNF554, HPRT1, TLE5, E2F1, TSPAN32, LDLRAD4, PRR29, RNASEH2B, SYNGR2, EMILIN3, SERINC2, SPG7, DPP10, RYR2, KLF2, DOK7, ZNF862, HTRA3, TDG, FOXC2, KMT5A, KCNIP2, DOCK7, MBD3, NADK, DOCK5, YTHDF1, TIAL1, TONSL, XKR6, TGFB1I1, CRTAC1, SH3GL3, RYR3, VPS9D1, GATA5, UNKL, PTPRO, ULK1, VGLL1, CAPN15, RAB4A, TRPV3, SLC17A9, CRELD2, SLC4A2, DCTD, SDHA, ASPSCR1, FAM133B, PDIA5, ZNF605, CAMTA1, PRDM2, PRDM15, TAOK1, DVL1, RXRA, IL13RA1, PPEF2, MAP3K6, LRRC36, ASAH2, GTF2A1, SEPTIN5, UTF1, CLPTM1, EPHA1, BSN, PHYH, MEGF9, USP10, MPND, DENND6B, CCM2L, MAT2A, XRCC1, TMEM170B, USF2, ADAM2
Column: 439_2016_1656_MOESM4_ESM.xls-Hard_to_sequence-Unnamed_5
Caption: Supplementary table 9. List of regions within human CDS exons that emerged as hard to sequence intervals based on our analysis. Gene symbols and ClinVar annotations are also reported (XLS 127 kb)

Genes (1375): SUSD2, MYH8, ZNF283, GOLGA6L9, USP6, HSD3B2, DNAJB1, RAB40B, YY1AP1, SKP2, NACAD, CYP3A5, SLFN11, KRTAP2-4, PSG2, ZNF43, MBD3L5, PABPC1, KRTAP10-12, UQCRFS1, OPN1MW2, HLA-C, SLC25A15, ZNF479, PRAMEF17, PPIL3, ABCB10, ABCC6, FRG2C, SPDYE1, ZNF600, MEST, USP33, ZNF780B, ZNF587B, PCDHA5, CCZ1, OR2A2, MUC12, CFHR3, AQP7, OFD1, USP19, MMP24, PRAMEF2, CT47A8, OR2F1, NUTM2A, MT1HL1, NEB, NANOGNB, PSG9, ZNF69, MPHOSPH10, OR2A1, H2BC21, CXCL1, MYL12B, PDAP1, CASP7, SPATA31A1, ZNF90, CTAGE1, SYNCRIP, KRTAP4-6, KRT32, GTF2H2C, INTS4, KRTAP9-3, NSRP1, VENTX, CLEC4M, ATP1B3, FSCB, RBMY1F, KIR3DL3, TXNDC2, RPS2, TRAF6, DND1, TAF15, GAGE12C, RABGEF1, RPS3A, ZNF679, NPIPA7, KRTAP10-1, PGM5, LGALS9B, INO80C, ADGRA3, CT47A6, ZNF737, TRIM49D2, OR1D2, S100A7, PCDHB13, TRPC6, GOLGA8N, TRIM64B, KGD4, PRY2, LIAT1, VCY, RALGAPA1, HMGB1, TRIM49C, RPS16, KRT86, IGBP1, ZNF714, KRT76, RPS3, FAM76A, FAR2, UGT1A7, TNRC18, IPMK, SEPTIN14, B3GALNT2, USP17L19, ARSD, CT47A9, RPL7A, MEP1A, TLK2, IFNA21, LGALS9, UPK1A, ELOC, SHLD2, ZNF625, FAM133A, AQP10, CFHR2, UPK3BL1, GAGE12G, PRAMEF15, BPY2B, C1D, CROCC, TIGD1, ZNF429, XIAP, PIGF, KIF4B, TRIM46, KRTAP5-6, ZNF99, ZKSCAN7, IFNA16, ZNF454, ZNF397, ITGAD, RGPD2, KAT2B, EIF4A1, PGK1, RP1L1, PCDHGA12, CTAGE8, LIMS3, PLEC, SEC62, ZNF221, OR5H15, OR2M7, MYH9, NT5C3A, POLR2J, ARHGEF5, BTNL3, MUC7, ZNF157, EIF4E, GTF2H2C_2, FAM86B2, SPRR2A, CTAG1A, FAM86B1, KRT18, KRT4, FAM153A, FAHD2B, RBMY1E, XAGE1B, ZNF721, GYPA, TAF1L, ZNF776, RPL6, CLCNKB, IFNA7, POLR2J2, RHD, KRT6C, CHM, SULT1A4, DEFB108B, IFNA5, KRT5, OR4N4, KRTAP5-2, CEACAM5, KRT8, ZNF681, ZNF611, ZNF85, CNOT6L, LCE1F, KRT81, ZNF180, OR5M3, KRT79, CCNYL1, RPL22, CEACAM3, ZNF626, DSPP, ZNF426, OR8I2, GAGE12H, MEI4, ZNF729, GAGE13, SPDYE2, AKR1B15, RDX, MAP2K2, ZNF813, PRAMEF1, ZNF410, IFT20, ST13, ZNG1E, PCDHA4, ARHGAP11A, SLC38A6, PCDHGA8, RAET1G, GK2, RPL7, ZNF257, ZNF345, TEX28, ELOA2, RPL18A, TSPY2, CTAGE9, CTSL, AMY1C, KRTAP2-2, TRIM61, MLLT10, UTY, CNGA1, NOMO2, KRTAP9-6, CHRFAM7A, MBD3L4, ZNF841, NPIPA8, MYH13, C2orf78, LTBP3, VPS35, POM121, MYH2, ARL4A, OR1D5, AKR1C3, ZNF573, DGCR6, PCDHB15, DAZ2, ASTN2, PRR13, NPIPB5, KRTAP9-4, ITGAM, USP17L25, USP10, CTAG2, TAF4, CDY1B, FLT4, USP18, GTF2IRD2, TAS2R20, FLG, MUC20, TBXA2R, GTF2I, DHX9, RPL10, KPNA2, YWHAZ, TWF1, KRTAP10-9, TBC1D3F, MAP2K1, RBMXL1, HLA-B, CTAGE15, PHF2, CEACAM6, H3C13, EEF1G, ZNF680, FCGBP, GSTA1, GOLGA6C, EIF3L, CFHR1, FGF7, OR2M2, OR2V2, GSTM2, ZNG1A, LEPR, ZNF540, PDIA3, CYP51A1, WASHC2C, CCDC144A, PCDHA10, RPGR, FOXD4L3, H2BC15, TUBA3C, GGT1, SPANXA2, CDON, KRTAP5-7, CRLF3, TTN, SLC25A5, SLC2A14, PRR20C, TOMM20, CYP2C8, CDRT15, CT45A10, GZMB, EIF1, DAZ1, OR7E24, RAC1, TTC22, TRIM48, PTPN11, HMGN5, ZNF254, SINHCAF, RPS15A, AHNAK2, F8, SULT1A3, IL6ST, ZCCHC10, GAGE12B, KRTAP10-6, WBP11, PLAAT1, EEF2KMT, NAP1L1, FUT6, ZNF320, HSPG2, GOLGA6D, IFNA10, PLGLB2, NUTM2B, KRT33A, MXRA5, NPIPA1, NOP2, OR2T12, KRABD5, POLRMT, MBD3L3, FAM186A, CT47A10, LILRA6, CENPC, SET, RPS14, KRTAP4-11, NBPF4, BTN3A1, PCDHB11, LDLRAD4, XRCC6, OPN1MW, H3C15, ZNF44, BMS1, NXNL2, NFX1, HERC2, GOLGA8B, KRTAP13-4, SSB, PA2G4, AGAP5, OR2S2, NOMO1, PSMD2, ZNF799, ZNF350, RPS7, PPIAL4F, PSG11, RHOQ, ZNF138, PDCL3, UGT2B7, RPL5, UGT2B17, KCTD9, ZNF92, PCDHB10, ZNF569, C16orf89, CYP2A13, OR2M3, DYNLL1, BTN3A2, HLA-A, CGB7, MTRF1L, KRT75, USP17L20, ZNF627, KIAA1191, NLGN4Y, QRICH2, RPL4, KRT83, ZNF716, KRTAP5-10, FOXD4L6, ZNF141, CEL, ZNF439, FAM90A1, RBBP4, IL9R, BTN3A3, TUBB8, KRTAP9-7, SLC29A4, CUBN, ZNF677, ZNF28, OAT, ZNF578, SMU1, CGB5, F8A3, FOXD4L1, HLA-F, OR4F5, CTAGE4, ATF4, TRIM13, TP53TG3B, ANKRD30B, GOLGA8K, SERINC5, ASAH2, ZNF845, IMPDH1, LILRB4, SRPK2, ATP5F1C, PRY, CEACAM8, POTEJ, SELENON, KRTAP2-1, SKP1, LRRC37B, PRG4, KRT19, ZNF443, ZNF222, ISCA2, RPL26L1, SUMO2, ZNF709, NBPF11, CEP57L1, AK6, H2BC12, PLIN4, ANKRD20A1, VCX, FCGR1A, ZNF100, STRADB, MYL12A, BPY2, FAM8A1, ZNF780A, PCDHB12, LCE1D, ZNF705B, TPTE2, FOXD4L5, LILRA1, OR2H2, PCDHA1, MYO5B, UGT2B11, ANKRD36, GOLGA8R, DPPA2, TPSD1, ZFP2, USP17L5, POTEF, RPS27A, OR2A14, STAT5B, FKBP4, PSG6, CADM4, DENND4C, SAPCD2, CLIC4, RPL24, CEP170, ADH1A, TUBA1A, DEXI, PKM, PRDM9, CSF2RA, OR2T33, UBE2V1, EIF3J, GOLGA6L6, ZNF253, ADRA1A, ZNF836, CLEC18C, KRT12, ZNF624, ASMT, PLGLB1, ZNF98, OR7A5, SLC4A8, RPL13, SON, SLC9B1, MSN, PCDHB2, TUBA1C, TUBB6, TRIM49B, ZNF12, SIN3A, XAGE5, GOLGA8H, GSTA3, PSG4, VDAC1, ZNF208, NUTM2G, GOLGA8O, FMN2, ULBP2, IFNA14, IFT70A, NDUFA11, PPIA, DEFA3, SPRR2B, TSPY3, EVA1C, CDC14B, PCDHGA2, SLC35G5, OR10G7, TSPY4, GZMH, SDHA, SIRPA, FEM1A, DSE, FAM25A, ANAPC1, FAM9B, MRPL10, PCDHA7, ISCA1, SSX7, EWSR1, BPY2C, ZSCAN5B, NLGN4X, ZNF225, LYPLA1, IFNA4, ATMIN, POLR2J3, SLFN12L, STAP2, PKD1, KIAA1549, UGT1A5, KRTAP9-9, SPRR2G, CLEC18A, NPIPA5, ARHGAP23, ZNF284, GLDC, TBC1D3, PSG5, OR4F16, ASAH2B, NOB1, POTEB, H3-3A, MUC5B, GOLGA6L10, KRTAP10-3, GUSB, DUOX2, MRPS31, POTEE, OR52L1, MYH7, AURKA, PSMC6, AGGF1, KRT6A, NUP50, MAPK1IP1L, TUBB4B, ZNF501, ZNF155, NBPF8, MYH4, USP17L2, CYCS, MYH1, KRT80, TPRX1, CEACAM1, GXYLT1, OR5H1, ZNF676, USP17L10, UGT1A9, IGFN1, CCDC177, ZNF528, UPF3A, NOS3, AKR1C2, DNMT1, OR2F2, GAPDH, ANKRD30A, ZNF614, UBB, SNX19, PRR20D, MMADHC, UBXN2B, TUBA3D, POU5F1, RPL35A, CXCR2, NUTM2F, PGA4, EFCAB5, H2AC18, HMGB3, ZNF548, KRTAP4-12, OR1F1, GAGE6, HMGN1, DAZ3, DMBT1, GSTM5, KIR2DL1, H2AC16, CYP4F11, MKNK1, HSPD1, DUSP8, KIF4A, PCDHA8, RPS8, ZNF816-ZNF321P, CFHR4, PLEKHA8, MT1G, CSNK1A1, GTF2IRD2B, H2AC19, CT47A5, KRTAP4-5, FEN1, CT45A7, OR7A17, ZNF853, ATP5PB, OR10G9, MCM8, DEFA1, ANKRD18A, MEX3D, ATP5F1A, ZNG1B, ASS1, ZNF726, RPS23, CAPN2, IFITM3, PCDHA11, PARP8, GSTM4, ACTB, MT1H, KCNRG, ZNF814, YPEL5, HNRNPA1, ZFP37, TP53TG3C, TRIM5, USP17L11, LRIT3, RPL21, PRX, SLC25A51, AMY1A, PCDHB16, CIRSR, OR4A16, SEPHS1, OR4C13, CYP2C9, UGT2A3, ZNF700, TERF1, CDC27, IGF2BP3, MUC16, H2AB3, ABCG1, PCDHGA10, USP17L26, PCDHB4, CCZ1B, SPDYE3, TP53TG3D, PCDHB14, GTF2H2, TUBB2B, PPP1R26, STAG3, ZNF552, ZNF93, ZNF763, FAM47C, TUBB, ATP5PD, OR56A4, ZNF304, RBMY1B, GPATCH11, SMPD4, CYP2B6, OR2M5, ITCH, PI4KA, IFT81, CR1L, DPY19L2, TEX11, CLCNKA, CDY2B, FOXD3, KRTAP10-5, BRD7, GAGE12I, KRT14, RBPJ, POTED, DACH1, WHAMM, TAF1, ZNF816, MBD3L2, ALG1, TTC28, CCL3L1, H2BC13, HSPA9, LYST, SLC36A1, KRTAP4-8, NAALAD2, MIA2, PPP4R2, RRN3, ZSWIM5, SSX1, UGT2B28, SPATA31A7, PRAMEF11, MTO1, LYRM4, NCF1, CYP4F3, ACAN, NBEA, OR2T8, ZNF583, RPL29, OBSCN, RAET1L, H2AB1, POTEB2, OR2V1, CT47A7, ZNHIT3, H2BC17, RBIS, ESX1, TCEANC, LLPH, LILRA5, NPIPA3, GOLGA6A, TOP6BL, KMT2C, WDR27, OSTC, RPL7L1, DUXA, FRG2B, LIMS1, KIR3DL2, ZNF491, SSX4B, KRT6B, KCNE4, CD33, PRAMEF8, PRR20B, RPL35, GON4L, SSX2, PAAF1, SPANXD, ZFP90, SSX3, AMY1B, MUC17, HNRNPA1L2, ZNF480, FNDC5, CD209, FRG1, CT55, LRRC37A, UPP2, ATAD3B, ZNF705G, GCC2, ZNF493, RANBP2, CNTNAP4, ZNF181, PCDHGA6, TMEM98, CIAPIN1, UGT1A8, KRTAP9-8, NTF4, VTI1B, KRTAP10-2, OR3A1, RGS3, PRR21, LUZP4, EIF2S2, FOLR1, OR12D2, KRTAP4-9, E2F6, ANKDD1B, KBTBD6, PGAM4, USP17L22, RIMBP3C, CT47A1, PRAMEF20, TUBA3E, CAPNS1, KRTAP9-1, VCX2, TPI1, PCDHB8, BRCA1, HERC4, GCSH, ICE2, MIX23, HSPA5, PRELID1, KIR3DL1, ATP1A2, PRSS1, THRAP3, MTHFD1L, MUC6, CSPG4, PPP1R12B, CTSV, PSAT1, MUC21, IVL, UBE2S, FKBP6, GAGE4, USP17L24, DGKQ, ZNF660, USP17L21, KRT33B, POTEI, BRD2, CTAGE6, OGFR, ZNF778, ZNF791, SAXO2, PPP2R5C, ZNF568, RBMY1D, ZNF430, YBX1, ZNF107, PKP2, IFNA8, PCDHA6, TSPY10, SIRPG, RPS20, MBTPS2, RHPN2, ZNF736, ABHD17A, OR10G4, ZNF728, AMY2A, RPS12, CENPL, ZNF235, TRIM49D1, KRTAP10-11, KRTAP19-7, PCDHB5, PHF10, ZNF860, SPRR2D, TPM3, UBC, RCN1, STRC, AHNAK, METTL15, CT47A12, GSTM1, EIF4B, TRIOBP, ZNF433, CGB1, RGPD1, KRTAP2-3, GYG1, UBE2Q2, PCDHB6, TAGLN2, GRAPL, ZNF532, SETMAR, SPRR2E, HAUS1, PCDHA12, ZNF124, AGAP4, HSPA8, ZNF571, OR1L4, ZNF705A, USP4, CGB2, NPIPB6, TIMCC, SLC35G3, LILRB5, UGT2B4, PAICS, RGPD3, CISD2, H2BC18, CBX3, NBPF6, TCAF2, CNTNAP3, TP53TG3, LILRA4, TBC1D3H, YBX3, GAGE12F, ZNF75D, RIMBP3, DNM1, ZSCAN5A, RPL17-C18orf32, GAGE12J, PPIAL4G, PGAM1, TUBA1B, KRT17, THAP12, LETM1, MAST2, BTBD6, RGPD4, TAS2R50, ZNF878, SPANXA1, KAZN, UGT1A4, TBC1D3L, KRTAP5-1, RASA4B, SMG1, NACA, PLG, ZNF91, ZNF708, LRRC63, KRT31, PRB1, AOC2, RGPD6, PCDHGA3, FBLIM1, ANKDD1A, PPIP5K1, CHCHD2, POU5F1B, OR11H12, SPANXN2, RRP7A, MKI67, TNPO1, GAGE1, ZNF3, DDX11, OR4F17, PRAMEF12, GCNA, DDX50, PRAMEF4, DPY19L1, IFITM2, MFF, ZNF808, PGA5, NXF2B, OR5AK2, LDHA, CT47B1, CNOT7, KRTAP4-2, PRR16, SDHD, CS, LRRC37A2, KRTAP5-8, AMY2B, ZNF83, TUBB4A, PSG1, CLEC18B, ADAMTS7, RANBP6, RPS26, TSPY8, ZNG1F, ZNF431, ZNF230, SULT1A2, IGSF3, ZNF850, ZNF37A, KRTAP9-2, KRT16, SPATA31D1, LILRB2, ZNF256, ZNF674, USP17L13, ZNF506, USP32, KRT35, VCX3B, H3C11, H2AC20, GAGE12D, ZNF705D, AP2B1, NEFH, ZNF699, LILRB3, FNTA, SLC35G6, ZNF529, ZBTB47, PCDHB3, PRAMEF19, DISC1, OR2L3, SRRM5, USP17L12, ZNF354A, ARL17A, NXF2, PGGT1B, RIMBP3B, DDX18, PRB2, HRNR, ZNF765, RBAK-RBAKDN, CT47A3, DEFB131A, GLUD1, CGB8, ZNF823, OR4F21, PNMA6A, CDH12, EIF4A2, SHOX, NANOG, FGD5, ARL2BP, CC2D2B, SSX2B, FTH1, GOLGA8A, MYH11, OR2L8, RBMY1J, GGTLC1, RBMX, PCDHB7, ARL5A, UBE2N, MUC4, TBC1D3C, TIPIN, LAP3, GAGE2A, TKT, ZNF223, CIDEC, NF1, ITGAX, EEF1A1, SSX4, PGA3, SPATA31A5, SPANXB1, FRMPD2, LRRC37A3, BCR, FAM91A1, SPATA31H1, GLUL, TRIM43, CT47A2, KRTAP5-5, UBE2L3, SCN9A, CBX1, SLC6A8, SRP72, ZNF492, ZNF30, POM121C, HCN2, MAD2L1BP, PCDHGA7, KRTAP5-3, SPRR2F, OR5H14, GK, MUCL3, TFDP1, GOLGA6B, MKRN1, CCDC61, CSH1, ATP1A4, PLA2G10, HSP90AB1, RPS10, SDK1, PCDHA3, CYP2C19, RNF2, COMMD4, SERBP1, RPL36AL, RPS6, RNASEH1, BMPR1A, MYLK, IPO7, KIR2DL3, MAML2, HBE1, CCDC25, IGSF5, ZNF234, RPL15, MAGI2, CXADR, USP17L29, ZNF675, NRBF2, PARP4, RPL8, RBMY1A1, ABCD1, DNAJB14, WDR49, KRTAP4-4, RPL18, HINT1, CR1, FAHD2A, SLC7A5, LPA, NAIP, AKR1C4, MGAM, ZNF628, GAGE2E, ZNF273, LSP1, SPDYE2B, PSG8, UGT1A3, ZNF655, AKR1C1, KRT34, PSG3, ZCCHC7, SIRPB1, ZNF701, SSX5, AP4S1, DEFA1B, MED15, OR8G5, ZNF682, GOLGA8M, PDLIM5, POTEC, ZNF468, TSPAN16, TMEM230, SUCLA2, ZFY, MAGEB6, PMS2, IGLL5, HNRNPA3, ZNF510, PODXL, HAUS6, RGPD8, SDCBP, TUBB2A, USP17L17, RPL10A, RERE, PCDHA2, ADGRF5, POTEB3, RASA4, PCDHA9, NCOR1, ARHGEF35, LCE1E, RAD51, GAGE12E, HPF1, DAZ4, RAN, ZNF606, VN1R2, PRAMEF6, GPHRB, CHEK2, OPN1LW, NPIPA2, MAPK6, LGALS9C, FAM193A, SULT1A1, RPL26, RGPD5, PCDHA13, CDY1, KRTAP10-4, FRG2, GSTO1, CTBP2, PSMC1, LILRA2, USP17L30, SLC25A52, ZNF260, TCHH, TRIM49, BAK1, AGAP6, ZNF20, VCX3A, GGTLC2, UTP14A, PBX2, FOXD4, GOLGA8J, ZNF610, PPAT, ZNF844, IFNA17, PRR20E, RALBP1, RPLP0, PCDHGA1, SCN3A, NBPF3, TSPY1, KMT5A, GAGE2C, LILRB1, F8A2, THEM4, CSH2, NOMO3, VEZF1, FBXO25, AZGP1, DRC8, ASCL5
Column: 439_2016_1656_MOESM2_ESM.xls-Supplementary_table_3-Unnamed_6
Caption: Supplementary tables 1–6. Lists of CDS regions not fully addressed in the 6 exome enrichment kits compared in the study. Gene symbol and ClinVar annotation are also reported (XLS 34183 kb)

Paper: PMC4835520 (part 1 of 2)
